Paper: PMC13783038
Source: Rummagene, which extracts columns of genes from supplementary tables. Genes are given as human symbols even where the study used another organism, and not in the table's order.

Column: jitc-14-11-s001.pdf-1-IFN_Signaling
Genes (5): JAK2 JAK1 STAT1 STAT2 TYK2

Column: jitc-14-11-s001.pdf-1-ISG
Genes (15): RIGI GBP1 MX1 OAS1 RSAD2 IFIT2 OAS3 IFIT1 IFITM1 IFI44L IFI35 EIF2AK2 IFIT3 IFIH1 HERC6

Column: jitc-14-11-s001.pdf-1-Hypoxia
Genes (10): EPAS1 KDR PGK1 ALDOA VEGFA LDHA SLC2A3 CA12 PFKFB3 HIF1A

Column: jitc-14-11-s001.pdf-1-ECM_Degradation
Genes (7): ADAM8 MMP9 PLAUR MMP13 ADAMTS1 MMP12 MMP14
